Paper: PMC5342091
Source: Rummagene, which extracts columns of genes from supplementary tables. Genes are given as human symbols even where the study used another organism, and not in the table's order.

Column: oncotarget-07-71447.nxml--Gene
Caption: enrolled in our study. Detailed information about the SNPs selected is presented in Table **1**  Basic information of SNPs in this studycaseFNDC3BSPRY1CDK6HMGA2SPRY2CD68BCL2GZMMJAG1
Genes (9): SPRY1, GZMM, SPRY2, HMGA2, CDK6, CD68, BCL2, JAG1, FNDC3B
